Paper: PMC12271601 (part 1 of 3)
Source: Rummagene, which extracts columns of genes from supplementary tables. Genes are given as human symbols even where the study used another organism, and not in the table's order.

Column: mmc2.xlsx-OUT_cells_01-Gene_Symbol
Genes (999): CNOT1, TSR1, MTA3, ADSL, DCTN1, SRRT, LDHAL6A, USP7, ADAR, ATIC, DDX50, RFC3, DIS3, ANK3, ARHGEF2, CERS2, POTEF, ENO2, NCAPD2, RPS3, IPO7, RAB8A, PSMF1, KRT74, NNT, MYH9, RPL29, H2BC1, ATXN2L, PKHD1, PPP2R1A, RAB2A, HEATR1, TP53, FYN, SLC25A1, SLC30A5, PRKDC, RUVBL2, RPS4Y2, KRT31, VCL, ATP1A4, IRS4, RPL13, MTA1, HSPH1, ASCC3, DDX5, TUBB4A, PC, YWHAE, NARS1, KRT19, PDCD11, LDHC, ALDH9A1, SERPINA3, KRT20, VPS4B, DDX56, H2BC14, CSE1L, VPS4A, CPSF7, PPME1, LARS1, GYS1, DNMT1, DDX21, RELN, PRDX1, H2AJ, RPS27A, RAB15, GSPT1, HDAC1, BRD3, CCT2, TLE3, KRT28, PLS1, CAND1, WDR18, UBE2K, WDHD1, UBA52, FGFR2, DHX9, SLC25A31, XPO1, LCK, CCT4, UBE2E1, CUL5, KRT2, GNA12, IARS1, TNPO2, TLN1, SERPINB12, ATP2A1, SMC4, PRDX6, TCP1, CYC1, FLG, EIF3L, UBE2E3, RPL19, CHERP, TBL3, HSPA6, IPO5, RAD54L2, RAD23A, SET, GTPBP4, PSME3, SMARCA5, PRPF8, VRK1, KRT27, TMEM160, KAT7, NMT1, PYGM, EDC3, SPAG9, KIFC2, UBA3, TM9SF3, KRT8, LRRN4, H2BC11, AP3M2, THOC2, HSD17B10, LCOR, SORD, ANAPC1, RPL36, RPL17, RAB1A, ALDH7A1, HCK, EMC1, AMPD2, DDX46, KTN1, PPP1CB, MTA2, ZNF280C, RAB2B, HPX, NEDD8, USP9X, UBE2NL, PPAT, RAB33B, PALD1, EPHX1, REEP5, SLC1A5, MAPK3, RABGGTB, ALG6, SIN3A, KRT75, GRWD1, GTF2I, H2BC12, NAE1, PARP1, HKDC1, FABP5, ATXN10, H3-3A, TNPO1, APEX1, HNRNPD, YARS1, SEH1L, ARF4, MED23, NCKAP1, EXOSC10, UBE2T, ZC3HAV1, RCC2, YWHAH, IPO4, AIP, KRT14, DSP, RUVBL1, KRT35, EMC8, LRPPRC, EIF3A, BAZ1B, RAD50, TMED10, IDE, GEMIN5, HNRNPM, SRPK1, KHK, SURF4, SAAL1, ANP32D, SEC63, BCOR, FGFR4, KRT15, SMARCA4, RPN1, COPB1, CCT6A, RPS20, EIF3E, RPL12, H2AC25, ATP5MF, XPO7, RDH11, RAC3, ZNF503, PCBP1, CPNE6, SF3B4, ZNF703, CDK1, EEF1G, DNM1L, SMC6, RPL13A, GNL3, ALOX12B, TMX1, KRT1, POTEE, TEX10, PRSS3, ARL6IP5, CYRIB, WDR6, RAB7A, KRT16, WDR75, ST13, YES1, RAC2, WRNIP1, CPNE8, EIF4G2, GNA13, PHF3, PFAS, RPS4X, COPS7A, CSTF3, SNRNP200, KIF20A, NVL, CHD1, RRP1B, HNRNPCL1, BZW2, PRMT1, PGM2, SMARCA1, PSMD14, ATP2A3, POTEI, ABCF2, SAFB, SPTBN2, MDC1, SPTBN1, RSL1D1, BCLAF1, KRT80, MYO6, MKI67, UBA6, KRT25, SLC25A11, SEC24C, AMOTL1, CCT6B, RPS25, ACTR2, SMC3, DYNC1I2, COPS3, TP53I11, PRDX4, MYH10, ACACB, AP1G1, FASN, CDK3, API5, KIF5B, RPN2, CUL2, RAB1B, H1-1, RAB5A, SMC2, UCHL1, KRT72, HNRNPUL1, ADH5, RAB13, VCP, HAP1, PSMD2, RIMOC1, H1-6, SAR1B, TOP1, RPS18, SLC25A3, H2BC3, RPL36AL, LAS1L, NAT10, KRT76, RPL15, TMEM97, PAPSS1, FGR, RNPEP, STIP1, TUBB6, PREP, HSPA1L, HNRNPU, EIF3M, AP1B1, KRT12, KRT26, VARS1, UCHL5, DHX15, GET3, RBBP6, MCM4, WDR33, ENO3, RPL21, PPA2, CPNE4, PRPSAP2, XPC, RASSF7, TUBB, RPL7A, AARS1, SACM1L, BOP1, KLHDC4, FANCI, EPRS1, ACTR3, NOC4L, PITPNB, GLE1, YWHAB, TUBB4B, UBR5, PPIA, NCBP1, COPG1, DDX1, AMOT, SERPINB4, FGFR1, ATP12A, ARG1, TUBA3E, TRIM28, PHF6, MATR3, DNPEP, KRT32, CDSN, HMGN2, ZFPL1, STRBP, RPL8, PSIP1, DHCR7, VAPA, NCLN, H2BC26, NUP133, KPNA2, PSMC3, SHMT2, HBZ, ARF3, RPS2, EIF4A2, PRP4K, MCM2, RBBP4, COPB2, FBLL1, PPP2R2B, TBCD, PRPSAP1, PPAN, SLC25A4, HSPA4, GTPBP1, TRO, REPIN1, KRT9, ARMC8, MYH14, TXN, DDX39A, ALDOA, PTPN23, HBS1L, CYB5R3, PGRMC1, EIF5B, UBE2L3, PRMT5, NKTR, VDAC2, SLC16A1, RPL5, H2AC7, KRT73, KRT36, ACTBL2, SMU1, MAGED2, FES, HK1, KPNA6, NUCLEOLIN, CCT3, PRPF6, MAP4, CDK5, NEB, ATP1A3, TUBB3, MECP2, NOL11, SUMO4, MACF1, PDCD6IP, H2AC1, SYNPO2, DKC1, DYNC1H1, SLC25A5, HNRNPL, RPS6, ANP32A, H2AC12, RPL27A, KRT17, USP34, RAB21, KRT77, RPS23, ASNS, SFPQ, HNRNPC, NOP56, NOP14, SLC25A6, RRM2, PKM, MAPK1, RAC1, SNRPA1, UBE2C, THRAP3, NEFH, H2AZ2, UBE2N, TUBB2B, MAT2B, NUDT12, SF3B3, PCID2, RPL6, GNAS, CUL4B, VAT1, MAK, H2BC18, PRPF40A, KRT79, TOP2B, H2BC9, CPSF1, SLC7A6, OGDH, H2AC20, PPA1, HNRNPK, DDX3Y, SEC23B, CHD4, ACACA, RPL18, NPM1, PGK1, RAB5C, PGAM5, LDHB, DDX42, FBL, AGL, NDUFB11, RBM25, KRT222, LRRC59, RPS16, DPM1, MYH11, HRNR, TRAP1, CAPN1, PSMD11, CKB, STT3B, RPL35A, PYGB, HNRNPA1L2, HMGB1, NOP58, GPI, MCM3, ACTB, SND1, EIF4A3, TUFM, KRT18, MCM5, SUPT16H, BCORL1, EFTUD2, CFL2, DDX18, RAB10, ARF1, UBB, GMPS, AIMP2, RPL3, AP2B1, KPNB1, CNDP2, FGFR3, CEP170, NONO, CBR1, RPL24, ATP5F1A, FHL1, AK2, SEC31A, MGA, EEF1A1, YWHAQ, TPI1, LMAN2, EP300, ACTA2, BZW1, XPOT, CTNNB1, RPS15A, UQCR10, SUGP2, HSPA2, RPL7, SART3, PSMD6, DNAJC7, RPLP0, SF3B2, H1-2, ATP4A, SLC7A5, DHRS7, WDR36, DDX24, GAPDH, CTSD, HSP90B1, SORCS1, S100A8, PGM1, PPIL4, COPS2, SRP68, LBR, KRT13, DOCK7, TUBA1C, PPP1CA, STAG1, CANX, SEC22B, PRDX3, LTA4H, ACO2, CPNE9, RAP1B, DCTPP1, SHPK, DARS2, SMC1A, RAB3GAP2, TARS1, RPL32, AAAS, PRMT8, CPNE7, EBP, CLTCL1, COX4I1, RPS9, SF3A1, DDX51, H2BC17, BLM, H2AX, MTREX, PES1, STAG2, PRPF38A, STMN2, DAB2IP, MOV10, MCMBP, HSPA8, CARS1, NUP155, FTSJ3, CTH, DNAJC8, SERPINB3, RPL22, DDX19A, LYN, LARP1, DDX3X, UTP25, PPP2R1B, DEGS1, PPP2R2C, TRMT1L, DSG1, VAPB, RPL26L1, CHD5, LDHA, RPS5, NOC2L, SFN, TOP2A, PRKAG1, MDH1, RPSA, PKP1, CA2, KRT5, HNRNPA1, PCBP3, ABCE1, RPS14, UGDH, S100A9, SRPK2, CCT7, CHAMP1, NAA25, NAA15, BLK, DAD1, DHX30, NPEPPS, RAN, UBA2, H2AC6, KRT24, CAND2, WDR3, PAICS, HDAC2, BRD4, MEPCE, RPS11, SMARCC2, EPB41L2, U2SURP, RPL26, CLTC, RAP1A, HNRNPUL2, DSC1, HMGB3, RPS4Y1, PCCA, MAT2A, EIF2B1, PA2G4, TMED9, PI4KA, ALDH18A1, ARF5, PDS5B, TMEM33, RPL30, CTNNBL1, HNRNPA2B1, HSP90AA1, TBC1D4, RPS27, H3-4, MCM7, ACTR1A, ACTA1, TOP1MT, RAB5B, PSMD4, YWHAZ, SEC23A, GFAP, COMT, SUMO3, TUBB8, RPA1, KRT10, UNC45A, SF3B1, JUP, CFL1, DARS1, MYBBP1A, POTEJ, FLCN, MT-CO2, AP2A2, KARS1, MACROH2A1, BCAP31, HM13, SLC30A7, XRCC6, BAG6, PPM1G, HSP90AB1, GTF3C4, ARPC4, SRM, CKAP4, SEC16A, RAD23B, MACROH2A2, MCCC1, DRG2, OLA1, FLNA, AQR, PFKP, TLE2, RPS3A, CCT8, MBNL1, CS, WDR1, TUBA1B, RTN3, PPP1CC, SCFD1, TGM3, OAT, DDX39B, EIF4G1, H2AZ1, DRG1, C3, SAE1, RPL4, GLMN, RPL11, MPDU1, SSR4, H2AC21, SEC61B, PSMD12, H2BC21, H1-3, TAF2, RRP12, PGK2, CTBP2, PCBP2, PSMD3, SUMO2, KRT6A, DDOST, IPO9, H3-5, TLE1, STT3A, PSMD1, ECPAS, POP1, ACLY, HNRNPAB, H2BC13, TTLL12, PHGDH, UBE2M, RPAP1, YWHAG, PTBP1, PSMD13, RPL27, SAR1A, LETM1, CPNE5, CDK2, SPCS2, PCNA, PPP6R3, RO60, ATP6V1H, TSN, TALDO1, LMNA, TTBK2, RAB35, ATP1A1, ACTG1, HSPD1, CCT5, EXOC4, CDK20, UBA1, H1-4, RRP1, OGA, MBOAT7, G6PD, EEF1A2, MGST2, TLE4, AHSA1, GEMIN4, VPS29, ATP1A2, SAFB2, GAPVD1, CARM1, STMN1, RAB28, RPL18A, CKAP5, KRT78, EDC4, TBCA, BMS1, TMEM165, NOP2, ORC5, KRT38, HLCS, ACTG2, AP1M1, EIF3CL, TUBB2A, DDX19B, VPS35, AP3D1, PGD, HEATR3, RPS13, TMPO, RBBP7, PRDX2, GPS1, PFKL, RPL10A, ILF3, H2BC15, H2BC5, NSUN2, KRT82, TPR, HSPB1, EPB41L3, COPA, PFKM, ILF2, EIF3D, RPL9, KHSRP, POLD1, ATP2A2, FARSB, NCAPG, CTPS1, CDC45, HINT1, PGRMC2, TUBA1A, H3-7, RPS19, PSAT1, NUP160, EIF3C, PYGL, SMARCC1, TUBB1, DCD, POGZ, CBR3, CDK4, SCML2, PRXL2A, KRT7, SUMO1, MARK2, RARS1, ENO1, GART, NUP93, RPRD1A, RTN4, HSPA4L, EML4, KRT3, GANAB, EEF2, XRN2, UBE2E2, TCEA1, MUC19, UBC, CTCFL, CPNE2, NOC3L, ACTC1, IPO11, MSH2, DDX17, RANGAP1, KRT6B, RECQL, MCM6, NUP205, AP3M1, HSPA5, NUMA1, TKT, ARL8B, RPL10, CILK1, FEN1, PPP2R2D, MTHFD1, SNRPD1, PCIF1, TUBA4A, SLC7A7, SEC61A1, RPS8, PDS5A, PKLR, CEBPZ, RPL14, RPL36A, XRCC5, MSH6, EIF4A1, UTP18, HPRT1, GAPDHS, CPNE3, HUWE1, KRT33B, KRT37, AHCY

Column: mmc2.xlsx-OUT_cells_02-Gene_Symbol
Genes (1493): ATP2A1, KRT19, IPO7, LMNB1, POLR3B, GNB3, POLD3, AKAP17A, CUL4B, NAA50, ANXA7, EEF1A2, MSH3, HRNR, RANBP6, TLE2, MKI67, SLC25A5, PPP1R10, RPS19, LONP1, RPL10A, CDK18, PC, S100A9, IPO8, DHX57, CUX2, ARAF, GSTK1, ARPC4, VDAC3, ACTN3, NUP133, ATP8A1, ARHGEF2, DIS3, BLVRB, MAGOHB, ACTC1, ZC3HAV1L, METAP2, CALML3, NDRG1, SPAG5, SLC3A2, HTT, RPS13, ALDH7A1, BSG, SRP54, PRMT7, SLK, RLIG1, DYNC1LI2, CORO1C, ELAVL2, NCAPG, CCDC47, SRRM1, THRAP3, CCT7, PCIF1, KIF5A, CAGE1, CDKN2A, RPL27, TALDO1, AARS1, GET3, NASP, TNPO2, KRT23, SEPTIN11, CAPZA1, VAPB, PFKL, KRT15, ELMOD2, KIF5C, YY2, TLN1, FBL, LDHA, EEF2, UBAP2, XRCC5, HARS1, KIF4A, ACTB, ARL8B, KRT32, RPL11, RPL18, H2BC11, RAF1, GLMN, AQR, NOC3L, NPM1, RBM15, H2BC13, ROCK1, LYPLA2, FUBP1, GEMIN4, NEMF, STRBP, NCAPG2, G3BP1, H2AZ1, EXOC4, RPL26, PARP1, AMOT, SMAD5, TTLL12, SLC7A1, PPAN, HUWE1, ROCK2, SAAL1, CFL1, CDK3, GNL1, SSB, ATIC, UQCC4, TRMT1, RAD50, MYH9, EIF4A1, SPCS2, CTNNBL1, THOC2, GALM, NOP2, PSMD2, ANXA2, UBA6, UTP18, MYH14, RAB7A, CCT4, RAB13, CNOT1, XPO5, H2AZ2, RPSA, DDX39A, LTA4H, TRIM28, MDN1, SND1, CARM1, UBE2Q2, IK, EIF3A, DDX21, MLEC, MOV10, NTHL1, SUPT6H, NAE1, TRRAP, CANX, MTREX, VARS1, DNAJC8, LETM1, ANK3, SLC25A4, POLR2H, SCYL1, PHF6, TCP1, COPS3, ALG5, AP2A1, RANBP9, DHX36, TIMMDC1, RECQL, ZNF687, BCOR, MRI1, SLC16A1, DPM1, SFXN1, KRT36, MPG, IMPDH2, LAS1L, GPATCH8, MIPEP, MRPL14, RPN1, EGFL6, PLXNA3, CEBPZ, MAP1S, TIMELESS, GTF3C4, HSPA1L, TPR, PYGM, KCNK10, GNB4, RPS24, COPS4, RNF20, FLII, PHF3, POTEI, ZC3HAV1, HSPA4L, YWHAQ, RFC3, TP53BP1, DHX15, GCFC2, CLASP2, PES1, YWHAZ, STIP1, HSPA4, SUGP2, KIF1B, ARF5, MAPK8IP3, SAE1, GNL2, H2BC15, GTF2I, EIF2AK2, SPRR1B, ERP44, SERBP1, RARS1, SEC31A, SP2, GLTP, FAM120A, SRPRB, H2BC12, BMS1, PLS3, DDX50, ZNF280C, RFC4, SLC25A3, POTEE, CLIC1, TUBB4B, OTUB1, PABPC1, LARP1, SEH1L, SRP68, PITPNA, ELAVL4, YLPM1, RAVER1, NOLC1, BOP1, HEATR6, LMAN1, RAB5C, H1-3, SSR4, GLA, ZNF292, CCT6A, USP24, EDARADD, KRT26, YY1, REEP5, IPO5, ST13, ZW10, PFKP, PHKG2, PRPF40A, PUM1, EIF3I, USO1, VPS4B, RAB1A, XRN2, TRIM41, FLG, SPRR2E, HP1BP3, TMED4, PRMT1, TUBB4A, KRT33B, DDX51, EIF3B, FANCD2, SEC61A1, H2BC17, RAE1, UBE2E1, RBBP4, GGH, CHERP, OGDH, CTCF, CAPN8, PPP5C, SUMO4, ARF4, UBE2T, VKORC1, UCHL5, GLUD2, DCHS2, CAND2, EIF4A2, CBR1, CDK5, CASZ1, KHK, RBM12, SMARCA1, KDELR2, AMOTL2, EIF5AL1, ACTG2, SEC61A2, SPAST, NOC2L, SLC7A5, NUP93, AP2A2, PDHA1, OTUD4, CPNE3, PRDX6, ARF3, ZFY, FHIP2A, PRP4K, SEC61B, XRCC6, AFMID, ATP6V1A, CKAP5, TARDBP, NAT10, PRDX1, DDX5, PPP2R1A, TOP2A, RAN, CHAMP1, RPL4, UBE2K, ARPC1A, EIF3K, H2BC9, PPID, TUT4, PDCD6IP, COPG1, DSC1, DNM1, RPL10L, SMARCC2, ECPAS, TUBA4A, PITPNB, RPS4Y2, PRMT5, MYH11, DLGAP5, PGRMC1, PTPN11, FIP1L1, IDI1, DDX1, SNRPC, RPL34, RPS14, RPL35A, UFL1, PSMD14, GSPT2, COX7C, KPLCE, ATP6V1H, TCOF1, SPNS1, HSD17B4, WDR46, AK2, OSBP, RGPD3, LMAN2, GPS1, KRT12, DCTN4, KRT27, INPP4A, MED7, PKP1, GNPDA1, FANCI, RPL26L1, KRT28, PKN2, PCCB, SENP3, OXSR1, SNRPB2, DDX3X, SERPINB12, HMGB3, HARS2, RAB10, PPP1CC, NOL11, CDK13, CNP, SCAMP3, KIF5B, CTCFL, POP1, RPL8, SPTBN2, PRPF19, EXD2, SMC2, KRT24, UBA3, RPL32, VDAC2, KRT79, SIGMAR1, CPSF7, EIF5A, WTAP, THUMPD1, ZCCHC17, NOP56, LDHC, PRPS2, RPS16, RPLP2, TLE3, GFPT2, RPL29, RPL13, RO60, WDR11, TAF2, POM121, SPRR2G, CDK17, H2BC26, KNTC1, CXXC1, PVR, CTDP1, PCBP3, GSK3A, ALDOA, TRMT1L, FEN1, GNAS, CS, ZC3H11A, GNB2, CTSD, STIM1, SRRT, CSTF3, GLUD1, ACTA1, SOD1, LZTFL1, ZNF503, HSPD1, PRKACA, PGK2, KRT3, NKTR, ZFP91, H2AC21, EXOSC9, STAT3, ZEB1, ADAR, HSP90B1, KDM3B, RSL1D1, CNDP2, ANAPC4, PRPF38B, PGAM5, EIF3CL, DYNLL1, BCLAF1, TRAP1, RPA1, EIF3L, H2AX, TSLIG3B, HADHA, SF3A2, TXNDC12, CARS2, SLC25A31, CAT, UTP20, NEFH, LIG1, NPEPPS, SUCLG1, TUBAL3, RPL27A, DSG1, H2BC1, NGDN, KRT9, TOP1, EEF1A1, PSMA6, USP9X, NUDCD1, ATP1A3, UBR7, GPHN, SPRR2B, UBE3C, PYGL, LBR, BOD1L1, RPS4Y1, TPM4, ZNF451, EML2, EMC8, MDH2, H2AC20, EIF2S3, RPL6, H1-2, MCM6, RABGAP1, RPL7, LRPPRC, YWHAG, PRKAA2, PSMD7, FKBP5, SAFB2, PSAT1, C1orf35, SMC6, RPS8, ELAC2, DYNC1I2, DDX19A, PAFAH1B3, FTSJ3, AP2B1, COPA, RPS3, RRM1, RAB8A, CRCT1, MAPK1, LCOR, SUPT16H, CTPS1, NSA2, GYS1, TUBB6, SORD, ZMYM4, SGPL1, ACACA, SATB2, IDE, RPL18A, KRT37, QRICH1, ATXN2L, OAT, PPP2R1B, PAICS, PGD, PPA1, UBB, NOC4L, AHSA1, FLNC, ARPC1B, KRT8, PRKDC, DDX39B, CEP170, CYRIB, SEC22B, PA2G4, CCT8, PDCD11, CDK5RAP1, SHMT2, OGT, CDK12, KRT25, ARCN1, ANP32E, PLEC, ZNF768, DRG1, UBC, DDX54, NUTF2, APRT, DNM2, POLA1, ABCF1, GPD1L, ATP5MK, SPTAN1, CLASP1, KRT10, NFX1, H1-1, KRT77, DNMT1, HSPA5, CRNKL1, MFN1, CIT, KRT75, PRDX3, PRPF6, RPRD1A, H1-5, CHD8, KRT71, SYNCRIP, YWHAH, KRT5, GOLGB1, MECP2, SP3, NEDD8, PLXNA1, ZNF592, MDC1, MCMBP, ACTG1, MAP4, PDS5B, DNM1L, APEX1, ARIH2, REPIN1, TIPRL, RBBP7, KRT35, STAG2, RRP12, SPRR2D, EFTUD2, ATAD1, CHD5, ATP1A2, CHD1, SMARCA4, POF1B, CTNNA1, TLE1, ENO1, SYNGR2, USP5, ARGLU1, KRT38, DNAJC7, PKM, SF3B3, BPNT1, IFT81, MOXD1, SBDS, JUP, RNH1, CAMK2D, ATP1A4, MAP7, TCEAL4, DCD, EIF5B, PSMD13, CSTA, KRT18, PPIP5K1, EIF5, GTPBP4, RPL17, ZMPSTE24, MYG1, AIFM1, RHOT1, POTEF, CIDEC, INTS3, H2AC12, TNPO1, ADSL, HPRT1, RAB15, ATP6V1B2, CDK16, HNRNPA1, MARK3, RANBP2, ZC3H13, PPAT, VCP, TBC1D15, HMGN2, BZW2, KPNA2, DDX46, CAND1, CKB, H2AC1, EMD, CA2, RPL10, MTMR6, TPI1, SARNP, ZFX, OLA1, TUBA1C, EIF2B1, SUZ12, TRIM65, GEMIN5, ZNF579, MRPL2, BAZ1B, NSUN2, PSMD3, RBBP6, RPL14, CACYBP, CUX1, ERCC2, RPS11, ZNF207, MCM5, RAB1B, DRG2, FXR1, EEF1G, PRDX2, WDR33, ACTN4, PGAM2, KHSRP, DARS1, THOC1, GART, PCID2, PNO1, SLC1A5, SIN3A, HNRNPK, EIF4G2, MAPK15, GEMIN2, RFC1, RPRD1B, PCCA, CAD, IGF2BP1, RAI1, HEATR1, YTHDC1, PSME3, YWHAE, STT3A, MTHFD1, TRIP12, MTDH, RAD23B, L3MBTL3, SRP72, TUBB2B, MTARC1, UBE2L3, NUSAP1, RPL36A, RPLP0, H1-6, EPRS1, WDR3, TXLNA, KRT6A, ALDH18A1, DNM3, EXOSC1, EIF4G1, NOP58, SF3A1, SMARCB1, SDF2L1, CHTF18, MCM2, BRAF, PSMC5, HSD17B10, MAPK3, PAFAH1B1, IQGAP1, KRT222, ABCE1, TUBB1, SF3B4, PLAA, ATP5F1A, EXOSC10, DHX9, HMGB1, RPL9, CUL1, H2BC21, KRT31, HNRNPH1, LSM4, MCM7, NMD3, POLR2A, PABPC3, GMPS, CUL2, SEC63, LEMD3, S100A14, CHEK2, ATP5F1C, CCT3, STK36, URB1, JAM3, G6PD, GLOD4, HOOK1, KPNB1, ACTR3, HNRNPA0, SFN, PLRG1, VEZF1, KRT6B, RBM27, AP1G1, DDX10, PSMD4, DDX24, PSMC3, DSP, VAPA, RPL36AL, CTH, PELO, SRRM2, SPRR2A, SEC24C, CTBP2, ASAP2, XPO1, POLR2B, SLC25A6, IARS1, PDS5A, SPTBN1, HLCS, TARS1, RNF5, SNRNP200, ATP1A1, H2AC7, KPRP, KRT82, NARS1, AGAP3, ACO2, TBX18, CARS1, RUVBL1, SAFB, POLD1, HBZ, SERPINB3, LDHAL6A, KHDRBS1, H2AC6, RAB3GAP1, FASN, UBR4, PAPSS1, KRT20, SEC16A, H2BC18, SPCS3, SEC24D, FUBP3, SALL2, CBR3, AP1B1, TLK2, SYNPO2, EIF3D, CLTCL1, RPS15, RPL28, TRMT112, CCT5, POP4, CKAP4, TNPO3, ADH5, KRT80, ILF2, NDUFA10, MCCC1, AIP, ATP13A1, MYH10, PFKM, HAT1, TTC5, H2BC5, DDX3Y, SF3B2, CDC42BPB, TM9SF1, HNRNPUL2, TUBG2, ACACB, PRPS1, SSRP1, SNRPA, SMARCD2, TMCO1, KRT74, RPL12, NUMA1, CCNT1, DOCK7, HDAC2, USP48, RANBP1, CDK14, ME1, FLNB, SMC1B, H3-7, SRPK2, ACTN1, RCC1, TBCA, MACROH2A1, SMC3, SPAG9, TRA2A, ARHGAP17, SEC13, PSMD12, FLNA, RAB5A, NCKAP1, CTTN, TXN, SEPTIN14, HNRNPD, MORC3, RIMOC1, SF3B1, EDC3, DDX23, UBE2O, CTBP1, DDX42, KRT2, WDR75, MAGOH, KARS1, SHPK, UCHL1, KPNA6, U2SURP, RBM26, FBRS, NAA15, STAG1, GLO1, STT3B, CHD3, PTBP1, TCEA1, THOP1, COPG2, VRK1, MAT2A, H2AC25, MAGED2, IBTK, SEPTIN6, TGM1, NGLY1, MTA2, HNRNPU, DDX19B, RAB39A, TBC1D10B, COPB1, CDC16, FSCN1, RBM17, CBLL1, CPS1, RPL36, HAGH, H1-4, VAC14, HINT1, HCFC1, RPS5, NUP205, RPL23A, YWHAB, FKBP4, WARS1, TUBB2A, PSMC2, HDGF, TGM3, ELAVL1, SMARCD3, ZNF703, LMNA, CDK1, KIF11, GEMIN8, ACTA2, HNRNPUL1, CHD4, DKC1, KIF1A, ACTR10, FDPS, HNRNPM, PITRM1, SMS, DDX52, MTARC2, PGK1, TOP2B, AHCY, SERPINB4, HNRNPAB, PRKCD, RPL24, GANAB, BTN1A1, SEPTIN8, XPNPEP1, FABP5, VDAC1, CFL2, MATR3, RAB6B, ZFR, MAD1L1, GNB1, DNPEP, RPS25, FBLL1, USP7, XPOT, PARP2, LDHB, ATXN10, RBM12B, PCNA, TBC1D4, XRN1, EIF5A2, RBM33, ANAPC1, HSPA8, VIM, UBE2Q1, CSE1L, AP3D1, UBE2S, SLTM, GRIP1, MCM3, PTDSS2, TBL3, EIF4A3, ACADVL, ACTBL2, IRS4, PSMA4, SNRPA1, RPL7A, KRT16, ALDH9A1, DDB1, CDC42, ACIN1, TBCB, RPS23, SART1, BPTF, PSMD1, PTBP3, CAMK2G, MSH6, ATRX, TMEM68, CSDE1, C18orf21, SMARCA2, WNK1, VPS35, SRPK1, MZT2B, MSH2, WDHD1, INTS1, CTPS2, NCDN, SLC25A11, FLG2, CLIC4, VCL, CHD2, KRT17, MDH1, DHX37, CCNB1, ISG20L2, KRT14, XPO7, UBE3A, TLN2, RBM28, NMT1, TRIM33, TBCE, ARF1, KRT78, PCBP2, UBE2N, NKRF, CAPZB, KRT76, SF1, WDR36, DCTN1, DLD, CUL4A, PPIP5K2, SNX5, ADRM1, PIK3C2A, PKLR, GPI, TUBG1, KIF2C, ACTL6A, JPH1, GTPBP1, NUCLEOLIN, EIF2D, RRP1B, DHX38, EDC4, EIF3C, UMPS, UPF1, ARPC2, RPL19, NNT, EIF2B4, FKBP8, ZNF512, RPL22, HDAC1, CREBBP, EIF3E, USP9Y, POTEJ, TRIP13, DYNC1LI1, RREB1, GTF3C1, TUBB3, RPL13A, FKBP1A, RPS6, CUL5, ATP5PB, DBR1, CXADR, RGPD4, INTS4, BZW1, DHX30, DDX18, NCOR2, PRPF3, DDX47, ALDOC, RPS10, RNASEH2B, PDE12, RAB5B, ALDH2, MYO6, PRKAG1, SBSN, TMEM205, BCORL1, RPS27, DDX56, TPM3, KTN1, WDR43, SMARCA5, UBTF, SERPIND1, PLS1, CDK9, RPP40, HSPB1, TTBK2, RUVBL2, ATP2A2, VPS29, CDK2, SURF2, ZFP64, PPM1G, HBS1L, TKT, NUP188, POGZ, NVL, UTP3, HSP90AA1, CTNNB1, PGM2, MEPCE, RPS9, EML4, COXFA4, PPIA, AP1M1, ALKBH5, NUP43, RPP30, LMNB2, LUC7L2, PRKACB, SET, RPL5, PCBP1, NME1, WDR1, TUBB, SEC23A, HSPA2, ACLY, CDK4, DHX8, OGFR, KRT72, UCK2, RPS18, NAP1L4, BUB3, GAPDH, GSPT1, RTN4, SEPTIN7, SFPQ, ATXN2, HNRNPR, CALM3, WDR5, MAT2B, RAB35, TUBB8, SMC1A, GNL3, GLE1, UBA52, TP53, LARS1, SMU1, S100A7, EXOC5, CRYZL1, NONO, BLM, PFN2, MACROH2A2, NUP98, EP300, MARK2, HNRNPL, RAB6A, SMC4, UBA1, KRT73, TMED9, PARK7, TLE4, PRPF8, RPS2, SEC24B, RAB8B, FOXJ3, PUM2, ENO3, RAI14, RPL3, H2BC3, H2AJ, PPIG, RRP9, ANKRD17, DHCR7, CLTC, TBCD, SF3A3, KRT1, CDK15, DUS3L, EPB41L2, ZC3H11B, CPOX, PYGB, NFXL1, TUBA1B, RPL15, NAA25, CIRSR, CDC5L, HNRNPA2B1, FARSB, GLRX3, RCC2, RNF40, PPIL4, KRT13, AAAS, RANGAP1, ZBTB11, KDELR1, MARCKS, CPSF1, IDH3G, METAP1, STRN4, ZNF629, RPS27A, TXLNG, ASNS, SART3, TMPO, DYNC1H1, TRA2B, NOM1, AMPD2, HSP90AB1, ALB, VPS4A, AP1S1, EEA1, DDX17, UBE2E3, HSPH1, CWC22, ILF3, RBM25, GFPT1, RBM34, CLN6, NOP14, KIF4B, ASCC3, PCMT1, NAA16, WDR76, H2BC14, HSPA6, USP19, BAIAP2L1, SP1, NCAPD2, ADISSP, SNED1, TSR1, SDHA, IARS2, RPS7, TAB2, RDH11, ATP4A, GAPVD1, EIF4E, RAD21, YARS1, TTK, ELP2, VAT1, RPF2, MIA3, PGAM4, TUFM, UBE2NL, IDH2, SNRNP70, PRMT8, ATOX1, CALR, PARG, CBX3, CCNA2, PHGDH, RPS4X, PUS7, PFN1, STX4, CCAR1, BCAP31, NUP88, WDR18, TUBA3E, IDH3A, GRWD1, MSMO1, API5, CCT2, COX6C, ENO2, MYBBP1A, RPL31, HK1, RPS3A, VKORC1L1, AKR7A2, MAZ, RPL37A, UBE2E2, CDK6, AURKB, ABCF2, TUBA1A, PRKAA1, PGM1, PRSS3, UCHL3, S100A8, BRD1, DDX27, KIF23, RPL23, UBA2, MMS19, SPRR1A, PRDX4, PIGR, XPC, PHIP, SMARCC1

Column: mmc2.xlsx-OUT_cells_03-Gene_Symbol
Genes (1203): RPS14, RRM2B, UBE2T, RPS18, MYH9, ALDH7A1, FGFR1, RAB4B, CKAP5, OXSR1, PRPF6, RPF2, CUL3, KPNB1, MAPK3, ZC3HAV1, CHERP, RPL9, DDX55, CNIH4, DDX18, PSMD2, ATXN2, ACTR2, ANP32E, SAE1, TBCD, H3-3A, CDK18, KRT10, HEATR3, TBCB, NUP107, PHKG2, ABR, MDC1, PUS7, FLG, HNRNPH1, H3-4, BMS1, RPS4Y2, SART3, HSPH1, LDHB, CUL4A, USP7, UTP3, MAPK8IP3, CAPRIN1, XRCC5, ACTBL2, CORO1C, PTK2, NDRG1, EIF2B4, PSAT1, DYNC1I2, ACIN1, ARF3, PRPS1, MACROH2A1, IMPDH2, SLC25A1, RGPD8, KRT24, CTBP2, RPL10L, DUT, COPA, KRT8, APEX1, H2BC26, PGRMC1, STRAP, GYS2, HMOX2, CDC37, RAB14, TMCO1, HNRNPA3, NOP58, NUP133, UBA1, CIT, EXOC5, MCM7, SPCS1, KRT27, SEC61B, CCT7, CDK2, LARS1, HNRNPU, FUBP3, RPL23, ATG3, TNPO3, GFPT2, WTAP, NAA16, BLK, RAD54L2, PPP3CA, H2BC17, ILF2, EFTUD2, HNRNPM, HRNR, RUVBL2, SNRNP70, AP2M1, PRPF8, OSBP, EBP, ANAPC1, DDX17, RAB3GAP2, SRPK1, RPS4X, TUBB1, RPL7A, HSPA5, NUP205, PCBP2, ARF1, FBL, RBBP4, PSMD4, NOC3L, MAT2B, TBC1D23, RBM25, CLASP1, FANCI, CHD4, SEPTIN6, SND1, CDC16, EIF3E, STAT5B, UBA52, DSG1, DCTN1, PEBP1, GAPVD1, TPM3, RPS13, GDI2, WDHD1, CCNT1, SPTAN1, NUP85, RAB3A, SDE2, ELAVL4, PRDX6, XPO5, ACLY, HK3, TOP2B, PGD, RPL18, LRRC59, TMPO, PTBP3, PSMD12, EIF4A3, EEF1B2, CREBBP, RPL6, SUPT5H, POLR1A, ALDOC, RAB7A, SRPK2, DDX1, PSMD7, KHSRP, IPO4, UBA3, TXLNG, KRT80, KRT26, LDHA, DDX23, ATP4A, EEF1G, CDX2, LCK, RAD23B, EXOC4, AFMID, AMPD2, KRT14, HNRNPL, DVL1, TPM4, EML4, RPL14, ARF4, RDH11, RPL35A, POTEE, PPIL4, CTPS1, CHD3, H3-7, PSMD13, TMEM43, ZMPSTE24, ATP1A3, RBBP6, DDX3Y, NASP, UGDH, CLASP2, PGAM4, AP1B1, RARS1, SRSF6, SLC25A4, RAB13, POGZ, PCBP1, MAPRE1, SRP9, RPL15, ACACA, PARP1, LTA4H, SUZ12, CCT3, TLK2, GPI, S100A9, SAFB2, ACTR3, AHCYL1, ORC4, SUPT6H, TMEM9, ARPC4, MTA1, C1orf35, ANP32A, UBE2E2, CPNE3, H2AZ2, TUBA1B, BTAF1, NCAPG, SLC30A7, KRT19, WDR48, RPL13, RPL5, DNAJC8, ENO1, RAB5C, UCHL1, HK1, THOC1, TUBB2B, MYBBP1A, PPA1, KRT78, COG2, NAE1, PSMD11, IPO7, CCNB1, HSD17B4, TXN, DDX54, POLR1B, SEH1L, H2AC21, MYH14, CNOT1, CDK12, YBX1, PES1, CEP170, SEPTIN8, GART, PSMA7, NUCLEOLIN, XPO1, STAG2, KIF5C, UBE2E3, H2AC1, OLA1, FGFR3, SEPTIN9, UBE2K, TRIP12, RPRD1B, DDX21, SUMO4, PSMD14, HPRT1, DPP9, TOP1, AP3D1, STT3A, PAICS, PRMT5, COASY, LPL, PCCA, KRT1, RPL24, USP47, SUPT16H, ASCC2, YWHAZ, SPTBN1, PPP2R1A, TRAPPC8, RNF20, OGFR, UCK1, CSTF3, EEF1A1, CTTN, DARS1, SEC22B, RPL22, CAD, RPL27, VRK1, PPP1CA, CHID1, SMC5, ACTA2, REEP5, RAB35, PLS1, LARP1, RPP40, TTI2, PRPF19, PSME3, MTA2, CCDC47, AGL, CUL2, HMGB2, ARPC1A, RPS15A, BTN1A1, FARSB, SLK, TNPO2, HSPD1, KPLCE, HNRNPC, TCOF1, PYGM, RPS2, HNRNPH2, RPL36, ACTC1, KLB, MSH2, POLR2B, COPB1, UBE2O, AHSA1, CDK3, SLC25A31, SLC38A2, WNK4, DDX47, SEC24D, FDPS, AP3M2, PRMT8, AFG3L2, SNRPA, PSMD10, NOP14, TUBB8, COG5, BCORL1, CKMT2, PRP4K, HMGB1, TUBA4A, WDR75, RAB30, TDP2, HNRNPAB, UCK2, RAB1B, RPAP3, DCUN1D4, NOP56, MATR3, TARS1, CA2, H1-1, SMARCC1, MAP4, TRMT2A, TCEAL4, MSH6, SMC2, H2AZ1, NDC80, VAT1, ABCF1, SF1, ABCE1, RPS6, RPS23, KIF2C, SF3B2, HAT1, SMS, XPOT, ATXN2L, CYRIB, SYMPK, STAG3, ANXA6, TTC5, EEF1A2, WRNIP1, BRCA1, MCCC1, CTNNA1, GFPT1, PDCD6IP, ZNF687, EIF2S2, CSE1L, RPN1, IGF2BP1, RPL4, NAA25, SMC1B, SPAG9, CDK6, TUBB, SLC25A6, HNRNPR, MRPL2, RPUSD1, NGLY1, KRT12, EEF2, RPL7, KRT16, FANCD2, THOC5, SNRPA1, SARNP, CTCFL, AAAS, PDS5B, PCBP3, HSP90AB1, AK2, H2AJ, ANLN, KDM1A, CPSF7, CDK20, SMC4, ADAR, RGPD3, KRT71, KARS1, TUBB2A, S100A14, FTSJ3, XRN2, SLTM, KRT37, RECQL, RFC4, SEC24C, SESN2, DHX38, HKDC1, H2AC12, CFL2, HSPA4, AP1G1, YARS1, CRYZ, PSMC6, MARK2, CHD5, PPP1CB, CHAF1B, H2BC9, HLCS, KIF2A, NUP188, TUBB4B, NSUN2, HNRNPA2B1, DDX3X, NVL, EIF2S3, SAFB, SDHA, PHKB, KRT2, SMC3, PLAA, NSFL1C, SMARCA5, UTP20, PITPNB, TUBB3, RPL3L, UBA2, PRDX4, BOP1, RPL34, PGRMC2, RPL28, PFKL, RPL10A, RBM28, DCUN1D5, VDAC2, PLD3, RPS8, EP300, TARDBP, CHD1, HNRNPUL2, PSMG1, RO60, RANBP2, RAB5A, DKC1, IRS4, H2AC6, HSPA4L, UBR5, MCM6, ROCK1, STAG1, YWHAB, BUB3, RPS4Y1, VDAC1, ABHD10, USP48, SHMT2, IQGAP1, BPTF, ZNF280C, DDX56, LYN, EEA1, PYGL, SAAL1, ALDH9A1, KRT79, FKBP4, KRT3, POTEJ, RPL11, GMPS, AQR, RSL1D1, PSMD3, PSMA8, IARS2, CHUK, KRT77, IPO9, RPS3, HSP90B1, KRT17, PPIA, XPO7, SEPTIN7, U2SURP, ZFP91, CDK17, MVD, USP34, RPS3A, WDR11, DEK, PPID, H2BC12, PGAM5, CKAP4, PNO1, KRT13, UBA6, EIF2B1, NUP98, RAD21, SMARCA4, IPO8, SAP18, AIP, EIF3CL, LAS1L, CCT8, CDC73, H2AX, PAPOLA, PDHA1, NONO, ARHGAP1, TRMT6, SLC16A1, RUFY1, RPL26, CTSD, PPIP5K1, GNL3, GNL3L, RGPD4, HSP90AA1, NCKAP1, CDK16, DDX39B, GATAD2B, AP3M1, TUBA1A, MCMBP, RPS16, TRIM28, RAB3D, CS, GLE1, NUTF2, WDR36, ALDOA, KRT38, ZFR, RPLP0, FEN1, SFN, PHF6, CFL1, PPAN, AP1M1, CMSS1, RPS6KA2, PDCD11, SRP68, ACP1, EMC1, POP1, TSN, CDK14, FASN, DSP, TUBA1C, DDX5, RFC1, AMOT, CASP14, ATP2A2, GNAS, UBC, PSMD6, CARM1, GTPBP4, SF3B1, IDI1, RPL10, FUBP1, CTNNB1, PA2G4, RCC2, ATIC, KRI1, RPS10, TNPO1, POTEI, VPS35, RPL26L1, PKLR, NEFH, MAP4K3, PHGDH, H2BC3, FGR, H2BC15, CNP, HNRNPA1, PSMD1, SLC7A5, SEC31A, PGK1, CDK13, MAGOH, MYO1D, SMAD5, VPS51, SPTBN2, UBE2S, KIF5A, SEC23B, ACTG1, RCC1, KPNA2, SF3A1, H2AC25, COPS5, PCID2, PGAM2, EIF3D, KRT74, NME1-NME2, SF3B3, GLMN, EIF3C, DBR1, EIF3L, HNRNPK, HMGN2, RUVBL1, TRMT1L, TALDO1, PRKAA2, FABP5, RPL29, SUMO2, ELAVL2, ATP1A2, RAB3B, YTHDC1, ADISSP, ACTA1, H3-5, TMEM41B, MYO6, WDR5, TUBB6, SLC25A3, RPL8, NUP160, PKP1, ACTR3B, USP9Y, EML2, KRT15, VCL, KIF11, LDHAL6A, ACTR8, PRPS2, SBSN, OAT, BYSL, HEATR1, HBZ, ECPAS, RPS9, NUP93, HSPB1, HSD17B10, NARS1, MAPK1, PCNA, RPL19, AP2B1, DYNC1H1, EPRS1, BAZ1A, RAD50, CDC27, CDK1, DNM1L, THOC2, LRPPRC, CLTC, SET, GANAB, PAFAH1B1, PC, COPB2, RRP1B, API5, ARPC1B, SUGP2, VDAC3, DRG1, FLNA, PPM1G, CBR3, AHCY, VCP, GTPBP2, TBL3, MTHFD1, GLUD2, ACACB, AP1S1, USP9X, STRBP, RAB8B, ANXA5, MYH10, NAT10, FYN, RPA1, ACTB, HSPA14, SNRNP200, CHMP1A, KTN1, RFC2, OGA, ATXN10, NUMA1, SEPTIN11, FGFR4, RANGAP1, CILK1, RNH1, BAZ1B, DIS3, CBR1, PRAF2, EDC3, UBE2N, OTUD4, TKT, ARHGEF2, TTN, DHX15, BCR, UBE2E1, EIF5B, ST13, VAC14, CANX, PYGB, YWHAH, COPG2, IK, XAB2, MORF4L2, HNRNPUL1, STAT5A, YIPF5, POTEF, DDX39A, TBCA, NCAPD2, RAN, LMNA, MT-CO2, VPS4B, HSPA6, SORD, NOP2, PFN1, ZNF768, HEATR6, EIF5A2, RAB10, H2BC13, GCLM, H2BC18, TUBAL3, FKBP1A, TOP2A, RPL12, NPEPPS, DHX9, TCP1, ELAVL1, TSR1, CCT6A, TUFM, PDE12, CDK4, CCT2, PPIP5K2, CUL1, GTF3C4, HSPA2, GALNT5, BSG, DHX8, KRT9, INTS1, TBC1D13, NAP1L1, RAB15, SMARCA1, HK2, HTATSF1, GPS1, IARS1, UBE2C, LBR, SLC25A11, VARS1, JUP, POLR2E, KRT6B, SIN3A, HNRNPF, CDC5L, REPIN1, TEX10, KRT75, MFN2, BCOR, KHK, DDX59, GPD1L, CYFIP1, ZC3H18, CYFIP2, RRP12, PPA2, EIF3B, SRSF4, STMN1, RPL13A, SMARCA2, FGFR2, TGM3, SRSF5, DHX30, YWHAE, ABCF2, SMC6, PGK2, GEMIN5, RAB12, RAB37, EIF4G2, HCK, MTREX, PRKDC, CNDP2, SSRP1, TIPRL, TCF25, ZNF579, KLF15, RPS11, VLDLR, GLUD1, RPS27A, PTBP1, CUL4B, RPS5, USO1, CEBPZ, MTX1, ANXA2, RPS27, NCKIPSD, SART1, HP1BP3, NEDD8, ACTG2, DNAJA1, DCTN4, YES1, CDKN2A, RPL30, MAGED2, CHD2, RPL32, INTS3, CCT5, EIF4G1, H1-5, WDR3, UBTF, XRN1, RPL17, AHCYL2, RRP1, TRMT1, SFPQ, ARF5, NCBP1, MCM5, CDK9, NCAPG2, COPG1, RPL18A, THRAP3, RPS25, CTNNBL1, HDAC2, HINT1, DDX27, WDR76, NSA2, KRT5, RAB4A, LDHC, ARPC2, TXLNA, KRT76, MAK, DDX46, PGM1, MCM3, TLN2, G6PD, HSPA1L, PSIP1, STIP1, UBE2L3, RPL3, PRDX2, H2BC14, RFC3, AARS1, H1-6, BCAP31, SNRPB2, ACTN4, CYB5R3, SYNCRIP, ACO2, CAND1, BLM, MED30, H1-3, NPM1, POLD1, HNRNPCL1, UBB, SNRPD3, DYRK4, WNK1, TLN1, TPR, CCAR1, H1-2, RPRD1A, DHX57, UPF1, CAND2, KIF20B, DNAJC7, ALDOB, COX7C, PRDX1, CALML5, MED23, EIF4A1, GAPDH, GEMIN4, XPC, ALB, NMD3, WARS1, PSMC2, HCFC1, EXOSC10, WDR18, SERBP1, RAB43, SLC1A5, SCYL1, PCMT1, RBBP7, XRCC6, HDAC1, RBM12, PGLS, KDM3B, DDX6, CTH, DDX41, EXOC1, RAB3C, KRT73, RAB39B, WDR43, CHAMP1, ASNS, SIX5, EPB41, SLC39A7, PKM, UCHL5, YWHAQ, MAGOHB, H1-10, CDC42, HNRNPA0, HNRNPA1L2, SPCS2, MYH11, CACYBP, RNPEP, H2BC11, IPO5, PDS5A, USP5, TLK1, DCD, CDK15, NAA15, PSMC3, EIF5A, MAT2A, SSB, DSC1, UBE3A, H2AC7, ADH5, SEC63, RAVER1, MCM2, EXOSC7, GMNN, TMED10, RAB1A, MKI67, VIM, ADSL, RAB8A, PLA2G4A, VPS4A, LUC7L3, DDB1, LMNB2, ATP1A1, KRT25, HNRNPD, NOLC1, CKB, HSPA8, AKR1A1, CLTCL1, CCT4, BCLAF1, RNF40, EIF3A, H2AC20, H2BC5, RRP9, FMO2, UBE2NL, H2BC21, CDK5, RAB5B, TUBB4A, SRRT, TUBA3E, MFN1, SOD1, PSMC1, RPL27A, MDH1, PRPF40A, VAPB, RPS7, UBE2Q1, KRT28, SUMO3, DOCK7, SGPL1, COPS3, KRT6A, KIF5B, MRI1, H2BC1, ZRANB2, PRMT1, UNC45A, CASP3, PAK2, FLG2, SMC1A, NOM1, TPI1, SLC25A5, H1-4, HUWE1, C1D, POLR3A, PFKM, GTPBP1, GAPDHS, YWHAG, PUM1, SRP54, CAPZB, DDX24, ILF3, RPL21, TCEA1
